Paper: PMC5896562 (part 64 of 67)
Gene lists read by software from the paper's tables and supplementary files (Rummagene). Names were converted to human gene symbols, whatever the organism studied; row order is not kept.

Column: NIHMS882515-supplement-Supp_Table_4.xlsx-GSEA_Genesets_Analyzed-Unnamed_353
Caption: to annotate differentially enriched biological pathways (Fig. 2b, c, Extended Data Fig. 4, and **Supplementary Table 4a–f**)
Genes (111): ABHD14B, ACP5, ACTN1, AMIGO2, ARHGAP39, ARL1, ARMC9, ARPP19, ATP13A2, BIK, BOP1, BSG, C11orf24, C1orf162, CC2D1A, CDH1, CDH3, CDK13, CDR2L, CENPC, CEP350, CIRSR, COPS6, CPOX, CSPG4, CTSB, CUL2, CUX1, DAD1, DENND5A, DESI2, DYNLL1, DZIP3, EGLN1, ELOVL4, ERCC2, ETS1, FAM89A, FKBP3, FOXO4, GEN1, GSK3B, GTF2H4, H1-2, H2AZ2, HAND2, HAS2, HMGXB4, HOXA13, HSP90AB1, IFI6, KBTBD8, KHDC4, KIF4A, LEPROTL1, LITAF, LPIN1, MAP3K2, MRPS12, MRPS18C, MRPS22, MSH5, MYO6, NCBP2, NDUFS3, NR1D2, NUDCD1, NYNRIN, PDCD7, PIP4K2C, PLGRKT, POLD4, POLG, POLR1G, POMT2, PPDPF, PPP1R15A, PSMD1, PTPRE, QRSL1, RAB1A, RAB29, RAB9B, RBM14, REXO1, RPAIN, RPS28, SCCPDH, SEC11C, SECISBP2L, SFRP1, SLC27A2, SMC3, SOD1, SOD2, SPDL1, SRD5A1, STXBP6, TBX2, TCF7L2, TIMM50, TLR6, TMEM234, TMOD3, TP73, TSPAN13, UBXN6, WDR36, ZNF184, ZNF521, ZNF74

Column: NIHMS882515-supplement-Supp_Table_4.xlsx-GSEA_Genesets_Analyzed-Unnamed_354
Caption: to annotate differentially enriched biological pathways (Fig. 2b, c, Extended Data Fig. 4, and **Supplementary Table 4a–f**)
Genes (109): AACS, ACADM, ACO1, ACTB, AGGF1, AGK, ALDH3B1, ARHGAP10, ARMC6, CALM3, CAPZA1, CBL, CCNB2, CCT6A, CDKN3, CELF2, CHST11, COG2, COPZ2, DCBLD2, DCHS1, DYNLRB1, EHHADH, EIF4G2, EPHB4, EPS15L1, ETNK1, FARS2, FASTKD2, FOS, FOXD1, GAREM1, GKAP1, GMFB, GP5, GSTM3, H2AX, HBP1, HNRNPAB, HSPE1, IFI6, ITCH, ITGA4, KAT7, KIF21A, KIF2C, LAMC1, LDHB, LGALS8, LIMCH1, LTK, MAP2, MEST, MICU1, MITF, MLLT1, MMP16, MRPS18A, MTSS1, MYCBP2, N4BP2, NEK7, NFAT5, NKX6-1, NLK, NOL4L, PKIA, PNO1, PPP1R13B, PTP4A2, RABL6, RAP1GAP, RBM14, RIPK4, RPL22, RPS18, SERPINB8, SERPINE2, SETD2, SLC11A2, SLC16A1, SLC1A1, SOCS2, SPG7, SPSB3, SQSTM1, SRSF3, SSBP1, ST3GAL1, TBX2, TIMP2, TIMP4, TK2, TLE3, TLR2, TNFRSF1A, TRMT1L, TSPAN31, TUBB4A, TUBGCP3, TYMS, UBQLN4, UPP1, VWF, WWTR1, XYLT1, YKT6, ZBTB14, ZER1

Column: NIHMS882515-supplement-Supp_Table_4.xlsx-GSEA_Genesets_Analyzed-Unnamed_355
Caption: to annotate differentially enriched biological pathways (Fig. 2b, c, Extended Data Fig. 4, and **Supplementary Table 4a–f**)
Genes (110): ACSL4, ADK, AGO2, AGRN, AHR, AIFM1, APCDD1, ARHGEF10, ARID5B, ATP2A2, ATXN7, B4GALT1, BRD7, CAP1, CBLB, CBR3, CCNE2, CCNJL, CCNT2, CDKN1C, CENPF, CLTRN, COQ7, CUX1, CYB5B, DAP3, DDX27, DNAJA4, EIF3E, EIF3G, EIF5A, ENDOG, ERCC3, ETFA, ETNK1, FAM86B1, FKBP5, GAL, GMNN, GNAS, GRIPAP1, HCLS1, HECTD1, HNRNPAB, HPS1, HPS4, INCENP, KAT8, KDM6B, LANCL2, LDHA, LUZP1, MADD, MAP7D3, ME3, MPG, MTERF4, MYBL2, NAA16, NAE1, NASP, NOTCH3, NPAS2, NUP153, OSR1, PAF1, PCTP, PDE7B, PICALM, PIGQ, PIGX, PIK3R3, PLEKHF2, POLA2, PPM1B, PPP2R1B, PRR7, RACGAP1, RHOB, RPL6, RRAGD, RUVBL2, SLC2A3, SLC31A2, SLC4A3, SLU7, SMARCC1, SMCHD1, SOCS7, SOD3, SRC, STAT3, SUPT3H, TAF9B, TCIRG1, THRA, TIAL1, TLR3, TOP1MT, TUBA1A, TUSC3, UBE4B, UQCRFS1, VPS13A, YIPF2, YWHAG, ZC3H15, ZFP36L1, ZNF365, ZNF839

Column: NIHMS882515-supplement-Supp_Table_4.xlsx-GSEA_Genesets_Analyzed-Unnamed_356
Caption: to annotate differentially enriched biological pathways (Fig. 2b, c, Extended Data Fig. 4, and **Supplementary Table 4a–f**)
Genes (105): ACO2, ACY1, ADAMTS12, AKAP10, ANKRD28, APEX1, ARF1, ARNT2, ATXN3, B4GALT4, BCL9, BIRC6, CAPRIN2, CCNF, CCT2, CCT4, CDC23, CDC6, CENPL, CHMP1B, CMTM7, COX4I1, CRIM1, CSE1L, CSPG5, CSRNP2, CYB5R3, DHX57, DSCAM, DYNC1I1, ENPP3, ERCC3, FRMD4B, FRMD5, FUCA2, GABPB2, GATAD2A, GCHFR, GET3, GLIS2, GLIS3, GLRB, GUCD1, HEMK1, HPS1, HS6ST1, ICAM1, IGFBP4, IK, ILF3, IRF9, LAMB1, LHFPL6, LRPPRC, MAP2K2, MAP7D2, MED6, MEF2A, MKI67, MR1, MRPS16, NAV1, NDEL1, NFKBIZ, PDCD2, PDGFA, PGM1, PHYH, PLAT, PNPLA3, PPP2R3A, PTPN13, PTPRF, PTPRJ, RAI14, RFK, RFLNB, RFNG, RFT1, RGS12, RNF182, ROMO1, RPA1, RPF1, RRBP1, RTP4, SAE1, SELENOH, SH3D19, SIRT4, SKIC3, SLC12A2, SOCS3, SPINT1, STK10, STK24, SYNE1, TBC1D9, TBK1, TMCO1, TRIP6, TRMT5, TYSND1, UBE2T, UFM1

Column: NIHMS882515-supplement-Supp_Table_4.xlsx-GSEA_Genesets_Analyzed-Unnamed_357
Caption: to annotate differentially enriched biological pathways (Fig. 2b, c, Extended Data Fig. 4, and **Supplementary Table 4a–f**)
Genes (105): AAAS, AARS1, AKT1, ALCAM, ALDH3B1, ALG8, ARAP2, ARL4D, ATXN1, BABAM2, BCAT1, BIRC5, C3orf62, CCDC43, CCNA2, CDK7, CKMT2, CPT2, CTCF, CTSF, DCAF8, DHTKD1, DMPK, DNER, DOCK5, DYNLL2, EMD, ENO1, EOGT, FOXO1, FUT9, GABRB3, GALNT7, GINM1, GPR160, GSTP1, GTF2IRD1, HLA-DRA, HOXD1, HS3ST3B1, HS6ST1, HSPA1B, HYAL1, ILF3, ING4, ITM2C, KAT6B, KHSRP, KLC1, LBR, LIN52, MAP2K3, MAST3, MMUT, MRPS15, MYD88, NCAPD2, NDUFB11, NDUFS8, NPC1, NR2F2, PARP12, PBK, PDCD1LG2, PDGFA, PEX14, PEX19, PEX7, PHKG2, PICK1, PIGO, PIK3R2, PLEK2, PLEKHM1, PPWD1, PTS, RAF1, RAP2C, REL, RGS17, RILPL2, RNASET2, ROR1, RPLP1, S100A1, SECISBP2, SIRT5, SLC12A4, SON, SRSF10, STK35, STRN3, SYNCRIP, SYTL2, TCF7L2, TIMM50, TLR6, TM9SF1, TMEM41B, TPD52L2, TRAT1, TRUB1, VOPP1, YWHAH, ZFP62

Column: NIHMS882515-supplement-Supp_Table_4.xlsx-GSEA_Genesets_Analyzed-Unnamed_358
Caption: to annotate differentially enriched biological pathways (Fig. 2b, c, Extended Data Fig. 4, and **Supplementary Table 4a–f**)
Genes (105): ABHD11, ACAA1, ACVR1B, ADRB2, ADRM1, ANKRD12, AP1S2, APPBP2, ARHGEF28, ARNT2, ATP2A2, B3GNT7, BCL6, BEX3, BIRC5, BYSL, C1orf54, CENPI, CHTF8, CRIPT, CSNK2A2, CTBS, CTH, DHX9, DLD, DSTN, ELMO3, ERCC2, FA2H, FDXR, FNIP1, FOXM1, FOXO3, GINS1, GLUD2, GP5, GPR157, GPR19, GRIK3, GRN, HBD, IFT27, ING2, IRAK2, KAT6A, KPNA6, LDLRAD3, LIPA, LMO4, LTK, MAGEF1, MAP3K7, MAP7D1, MAPK12, MCOLN3, MCUB, MMP15, MOB4, MPG, MRPS12, NAA60, NDRG1, NDUFB3, NFYB, NKX2-2, OSBPL2, PARP1, PHC2, PLK4, POLR2F, PPP2R5D, PRKACB, PTGR1, RAB31, RAB6A, RBM39, RESF1, RIMKLB, RIOK3, RPL19, RRAS, RUSC2, SCLT1, SEC62, SH3KBP1, SIRT6, SLC25A28, SLC25A40, SLC35A2, SOCS2, SOCS6, SOD1, STK32B, SUCLA2, TARDBP, TENM2, TMX1, TNFAIP3, TNFRSF14, TROAP, TSPAN13, UGT8, WWC2, YME1L1, ZW10

Column: NIHMS882515-supplement-Supp_Table_4.xlsx-GSEA_Genesets_Analyzed-Unnamed_359
Caption: to annotate differentially enriched biological pathways (Fig. 2b, c, Extended Data Fig. 4, and **Supplementary Table 4a–f**)
Genes (97): AASDHPPT, ABT1, ALKBH7, ARHGAP4, ASNS, ATR, ATXN2L, ATXN3, AUTS2, B3GALT2, BCAT2, BCKDHA, BIRC2, BMP2, BTD, BUB3, CBR3, CC2D2A, CHST2, CISD1, COPS2, CYC1, DHRS11, DHX32, DNAJC17, DUSP7, ECM1, ERF, ERGIC1, ERI3, EZH2, FOXF1, FOXO4, FUS, GRK2, HCFC2, IP6K1, KLF6, LARS1, LEPR, LIG1, LOX, LRP12, LSM5, MED21, MLLT6, MOB4, MRPS11, MYBL2, MYO6, NCAPH, NUP210, NUP58, PCBP4, PIGM, PIN1, POLR2A, PPIG, PSMC4, PSMD11, PSMD5, PUDP, RGS2, RIPK2, RPL36, S100A4, SAT1, SFPQ, SIRPA, SIRT1, SLC25A25, SLC4A3, SNX17, SPARC, SRSF1, STK4, TACC3, TAF15, TDG, TEP1, TLR2, TMED5, TMEFF1, TRAM2, TSC2, TSFM, TSPAN15, TSPAN8, TTK, TUBA8, UBQLN4, UGGT2, VWA8, XIAP, YAF2, ZNF275, ZNF445

Column: NIHMS882515-supplement-Supp_Table_4.xlsx-GSEA_Genesets_Analyzed-Unnamed_360
Caption: to annotate differentially enriched biological pathways (Fig. 2b, c, Extended Data Fig. 4, and **Supplementary Table 4a–f**)
Genes (100): ADAMTS7, ADGRG6, ADI1, AP2B1, APOD, ARRB1, ASAH1, AURKB, B4GALT6, BIRC3, BMP1, BRCC3, BRWD1, CALR, CCNQ, CD55, CDC16, CHMP1B, CLPTM1, CLTC, CTTN, CXCR4, DCTN6, DHX36, DIABLO, DRG1, DSCAM, EEF1E1, EML3, ESYT1, FAM174B, FOXO1, G3BP1, GSN, GTF2A2, IFT122, IFT80, IGSF3, IRF9, KAT8, LDLRAD4, LGALS3BP, LRP12, LRRC8A, LRRFIP1, LTA4H, LUM, MACO1, MKNK1, MRPS10, NBN, NID2, PALS1, PCNX3, PEA15, PI4K2A, PIGZ, PIP4P2, PKIG, POLD2, POLR3G, PPP2R1A, PRICKLE1, PRNP, PTGFRN, QDPR, RBM14, RNF103, RP2, RPL38, RPS26, SCARB1, SCD, SERINC3, SIRT2, SIRT4, SLC25A3, SLC35B3, SLF1, SSR1, TCF7L2, TGFBR3, THRAP3, TICRR, TIMM23, TMED3, TMX1, TOP1, TRAM2, TRAT1, UBE2J1, UBQLN2, UBR5, USP34, WIPI1, XRCC3, YTHDF3, YWHAH, ZNF189, ZNF415

Column: NIHMS882515-supplement-Supp_Table_4.xlsx-GSEA_Genesets_Analyzed-Unnamed_361
Caption: to annotate differentially enriched biological pathways (Fig. 2b, c, Extended Data Fig. 4, and **Supplementary Table 4a–f**)
Genes (101): ABCA8, ACACB, AFF2, ANG, ANXA2, AP1S2, ARL8B, ASB8, ASNS, B4GALT5, BBLN, BEX4, BMAL1, BOK, CAPG, CDK5RAP2, CGGBP1, COL15A1, CSRP2, CXCR4, ENSA, FAM120A, G3BP2, GLB1, GLIPR2, GNA12, GOLGA4, GOLM1, HASPIN, HMMR, IDH2, IFNGR2, ILF2, IRF4, JUN, KAT6B, KATNBL1, KIF20A, KLF5, L3MBTL3, LHFPL2, LMO4, MAFF, MARK3, MDH2, MEX3C, MRPS18B, MTHFD1, NAV3, NEDD4L, NEMP1, NSMCE4A, NT5E, PAM16, PARD6B, PARP1, PCLAF, PDZRN3, PGM3, PPFIA4, PPP1R7, PSMA6, PTK2, PTTG1, QKI, RIGI, RIMS2, RPL27A, RPL31, RPS3, RRN3, SBNO2, SDCBP, SESN2, SIRT5, SLC35E3, SMAD2, SMIM26, SMPD2, SMPDL3A, SOD1, SOX4, SP1, STK3, SYNE1, TBX2, TEAD1, TEP1, TLR3, TMEM106C, TNFRSF1A, TRAM2, TRAT1, TRRAP, TSPYL4, UBE2F, UCK2, ULK1, USP6NL, WDR26, YAP1

Column: NIHMS882515-supplement-Supp_Table_4.xlsx-GSEA_Genesets_Analyzed-Unnamed_362
Caption: to annotate differentially enriched biological pathways (Fig. 2b, c, Extended Data Fig. 4, and **Supplementary Table 4a–f**)
Genes (96): ADCY3, ADRM1, ANKRD16, AP1M1, AP2M1, ARHGEF25, ARPC2, ARSD, CAMTA1, CASC3, CBY1, CCAR1, CCN1, CCT7, CDKN1C, CDKN3, CETN3, COLGALT1, CRLS1, CTPS1, CYB5R4, DDAH2, DHX15, DNAJB1, DNAJB2, DSTN, E2F5, ELL3, FADS3, FBN1, FIP1L1, FOXN3, FYN, FZD4, GET3, HCLS1, HNRNPL, HRK, IFIT3, IFNGR1, IL11RA, ITGA6, KAT6A, KCNE4, LRP5, MED24, MFSD11, MIPEP, MRPS31, MYL6B, NAV2, NDUFA2, NHP2, NKX6-1, NPAS2, NPNT, NR3C1, NR4A1, ODF2, PARG, PDE6D, PDGFC, PEX2, PFDN5, PHF21A, PISD, PMS1, PNRC2, POU4F1, PPP2R1A, PSD3, PSME4, PSMF1, RAI14, RCC2, RCN2, RPL23, SCP2, SESN1, SHB, SIRT3, SLC25A36, SLC25A37, SLC2A4, SLC38A3, SP2, SPIN1, TAOK3, TARDBP, TIMM17A, TTF2, TTK, UBE2S, ZDHHC17, ZDHHC6, ZMYM2

Column: NIHMS882515-supplement-Supp_Table_4.xlsx-GSEA_Genesets_Analyzed-Unnamed_363
Caption: to annotate differentially enriched biological pathways (Fig. 2b, c, Extended Data Fig. 4, and **Supplementary Table 4a–f**)
Genes (98): ADARB2, AHNAK, ALAD, ALDH3A2, ANKRD11, ARG2, ARHGAP4, ATP1B1, ATP6V1A, B4GALNT1, BCL10, BCLAF3, BRIP1, BTG3, C1GALT1C1, CASP6, CBR3, CDC5L, CERT1, COL9A1, CSNK1G2, CUL4A, DNAJB1, ECPAS, EGLN3, EIF5A, EIF5B, EMILIN2, ERCC6, FAM78A, FASTKD4, GADD45G, GM2A, GMFB, GMNN, GNE, H2AC7, H2BC15, HBS1L, HOXD13, HSPA1L, IMPACT, INTS10, IPO5, IRF7, IVD, KIF23, KPNA3, LAMA2, LRP12, LTK, MAP4K3, MAP4K4, MAPK9, MLH1, MTA3, N4BP2, NINJ2, NOP10, NR0B1, OPLAH, OXCT1, PAK1, PAPOLA, PIGF, PIGS, PITPNA, POFUT1, POLE2, PRKACB, PRKCA, PTPA, RC3H2, RDH11, RHOBTB3, RND1, RNF10, RPS4X, RRAS2, RYBP, S100A10, SCYL1, SEC22A, SIRT1, SLC25A36, SLC39A6, SLC5A6, SPAG9, SRRM1, SSH1, STAT3, TFRC, TP53, TPD52, TRIM28, TXNRD1, YAF2, ZFAND5

Column: NIHMS882515-supplement-Supp_Table_4.xlsx-GSEA_Genesets_Analyzed-Unnamed_364
Caption: to annotate differentially enriched biological pathways (Fig. 2b, c, Extended Data Fig. 4, and **Supplementary Table 4a–f**)
Genes (97): AATF, AEN, AHNAK, ANKRD12, APBB2, ASPH, ASRGL1, BCR, BRWD1, CAPRIN2, CD2AP, CDK11A, CEP41, COX6A1, CTNND1, CXCL16, CYP2J2, DDX5, DR1, EEF1E1, EIF1AX, EIF4G3, ESD, FAM107B, FAM229B, FEM1B, FHL1, FKBP14, FOXO3, FTO, GABPB2, GATM, GMFG, GOT1, HERC2, HIP1R, HLA-DMB, HNRNPA0, IFI35, IL27RA, ILF3, IRS1, LAPTM5, LRPAP1, LSM3, LSS, LTBP1, LYPD3, MAN2B2, MAP4K4, MBTD1, MED20, MEPCE, MKI67, MRPL58, MSN, NAA60, NLGN4X, NOL3, NOTCH2, NPM1, NSD1, P4HB, PCNX4, PFN2, PI4K2A, PICK1, PIGL, PINK1, PPM1M, PSMC6, QNG1, RHOB, RPL38, S100B, SGTA, SLC41A3, SLCO4A1, SORBS1, SP1, SRPRA, STARD5, TBC1D2, TERT, THRA, TIMM9, TLN1, TMEM131, TMEM50B, TMX1, TRERF1, TUBA1C, UGDH, VPS26C, VWA5A, ZBED3, ZNF76

Column: NIHMS882515-supplement-Supp_Table_4.xlsx-GSEA_Genesets_Analyzed-Unnamed_365
Caption: to annotate differentially enriched biological pathways (Fig. 2b, c, Extended Data Fig. 4, and **Supplementary Table 4a–f**)
Genes (95): ABL2, ACAT1, ACAT2, ACKR3, ADCY7, AHR, ANAPC4, AP1S3, APBB1, ARHGAP5, ATF4, ATF6, ATOX1, BIK, BMPR1B, BTRC, CARHSP1, CAT, CCDC93, CD302, CDK11B, CDKN1C, CDR2L, CEBPB, CEP135, CHTOP, CKLF, COL27A1, CORO1C, CPSF3, CPT2, DDIT4, DPYSL3, DUS1L, EDIL3, ETFRF1, FKBP4, FZD7, GAB1, GLS, GOSR1, GOSR2, GSTM1, H3-3B, HOMER2, ITM2B, KLHL20, KLHL21, LDB1, LRPPRC, MAP1B, MRPS2, MRPS28, NCK2, NDUFB8, NOTCH1, NRGN, PAFAH1B1, PANK1, PCBD1, PCIF1, PDLIM1, PIGB, PLCE1, PMAIP1, POFUT3, POLR3C, PTCD3, RAB7A, RBM39, RBMS1, RCC1, RSU1, RTN4, SDCBP, SELENOI, SENP2, SKA2, SLC1A3, SLC2A3, SLC30A5, SORL1, SP2, SP4, SRRT, STOM, STXBP3, SYNE2, TNC, TRIM38, U2AF2, WDR26, YKT6, YWHAH, ZNF446

Column: NIHMS882515-supplement-Supp_Table_4.xlsx-GSEA_Genesets_Analyzed-Unnamed_366
Caption: to annotate differentially enriched biological pathways (Fig. 2b, c, Extended Data Fig. 4, and **Supplementary Table 4a–f**)
Genes (96): ACTG1, ADA, ADAM22, ANKMY2, ASB6, BMPR1A, BOP1, CASK, CASP8, CCDC88A, CDCA2, CDKL3, CDS2, CELSR2, CEP57, CERS4, CLIC4, CLN8, CMPK2, COPS2, DHRS7, DRC9, DUSP1, DUT, ELL2, EML3, ENC1, ERCC3, FDFT1, FOXN3, GAD1, GALK1, GIGYF2, HCFC1, HCFC1R1, HNRNPH3, INHA, IRF7, LAMA3, LAT, LTV1, LUM, LZTR1, MAP4K5, MAPK12, MCM3, MRPS22, MRPS30, MRPS34, NCKAP1, NHERF2, NPEPL1, NPM1, NUCLEOLIN, OIP5, PCBD1, PINK1, PMPCB, POLR1F, PSME2, PTPA, RIN3, ROBO3, SAT1, SATB1, SCARB2, SH3BGRL, SLC1A3, SLC35D2, SLC38A3, SMIM12, SMU1, SNX30, SOCS6, SQSTM1, STAT3, STK17A, STXBP2, SVIL, TBC1D4, TECR, TET2, TGFB2, THRAP3, THUMPD1, TIMM23, TLR6, TOB2, TRAPPC2L, TXN, UBE3B, USP34, VAPA, WHR1, ZBTB18, ZW10

Column: NIHMS882515-supplement-Supp_Table_4.xlsx-GSEA_Genesets_Analyzed-Unnamed_367
Caption: to annotate differentially enriched biological pathways (Fig. 2b, c, Extended Data Fig. 4, and **Supplementary Table 4a–f**)
Genes (94): ACAD11, ACADVL, ALX1, ARAF, ASB7, ATF3, ATP1B3, BOK, BUB3, CANT1, CBX3, CDKN2D, CEBPB, CEMIP2, CENPI, CIRSR, COP1, CPSF1, CSGALNACT2, CTTN, CYP1B1, DAPK3, DDR1, DEK, DGKZ, DLST, DOCK10, DR1, DUSP1, DYM, EDEM2, ENO1, FYN, GMDS, GRAMD2B, H1-4, HINT1, HOMER2, HSP90AA1, HSPD1, IFFO2, IRF1, ISOC2, KAT2B, KIAA0513, KLC4, KNTC1, LAMB1, LPXN, MAD1L1, MEF2A, MIF4GD, MRPS24, NAB2, NANP, NCLN, NINJ2, NOTCH4, NRXN1, PDLIM1, PHGDH, PLBD2, PLCE1, PPP2R5C, PRRC2C, PTP4A3, RAB38, RAB4A, RBM14, RPL28, RPL35A, RYK, SEC24C, SGPL1, SGSM3, SH3GLB1, SLC25A13, SLC7A5, SLIT2, SMNDC1, STAT2, STK4, TFRC, TGFBR2, TIAL1, TMEM67, TPRA1, TUBE1, USP11, XPO1, YAF2, ZBTB48, ZDHHC5, ZNF189

Column: NIHMS882515-supplement-Supp_Table_4.xlsx-GSEA_Genesets_Analyzed-Unnamed_368
Caption: to annotate differentially enriched biological pathways (Fig. 2b, c, Extended Data Fig. 4, and **Supplementary Table 4a–f**)
Genes (92): ACTR6, AMMECR1L, AP5M1, ARHGEF37, ARPP19, ATF1, ATP5IF1, ATXN1L, BARD1, CCDC88A, CCNDBP1, CD22, CDKN2B, CDKN2C, CDON, CITED1, CKAP5, CPOX, CYB5B, DDX17, DESI1, EEF1E1, EFNA1, EIF4G1, EIF5B, EPHA7, ERC1, ERCC2, FBL, FEN1, FKBP8, FKBP9, FOXN2, GABRQ, GCSH, GPX4, GRPEL2, H2BC5, HMGB3, HMGXB4, HNRNPAB, IGF2BP2, IPO5, IRF2, KIF1A, KLF6, LAPTM5, MAP3K14, MAP4, MRPS31, MTCH1, MYEF2, NELL2, NET1, NFIB, OPCML, OPHN1, PAPOLA, PLAAT3, PPWD1, PRKCE, PTDSS2, PTGDS, PUM2, QSER1, RAB7A, RIPK2, RPS19, SAP18, SFI1, SFPQ, SLC1A1, SMARCA2, SMIM7, SOD2, SP3, ST3GAL4, ST6GAL1, ST7, STK3, TASOR2, THRAP3, TMEFF1, TMEM9B, TMOD2, TOB1, TOP1, TRAPPC2, TRMT10A, VOPP1, VPS26B, ZNF436

Column: NIHMS882515-supplement-Supp_Table_4.xlsx-GSEA_Genesets_Analyzed-Unnamed_369
Caption: to annotate differentially enriched biological pathways (Fig. 2b, c, Extended Data Fig. 4, and **Supplementary Table 4a–f**)
Genes (92): AKAP7, ANKMY2, APOLD1, ARL6IP6, ASPH, BAX, BCAS3, BCLAF1, BIRC5, C6orf62, CAPG, CAPN2, CASP8AP2, CBX4, CDK1, CDK19, CDKL5, CDKN1B, CMTR1, CNTNAP4, COX6B1, DAPK3, DGAT2, DLST, EDEM1, EFNA3, EI24, EIF4EBP2, ENG, EPHA2, ERF, FA2H, FBXW8, FHL3, G2E3, GCLC, GREB1, HPS1, IFITM1, IGFBP2, INTS12, IRF3, LPCAT4, LYRM1, MAGI2, MAPK1, MTHFD2L, NDFIP1, NDUFB4, NDUFS4, NECTIN2, NOL9, NPR3, NR0B1, NR2C2AP, NR4A3, OTUD4, PAWR, PDGFA, PGK1, PMP22, PPRC1, PREB, PSMD1, RASD2, RBM28, RGS5, RPS14, RRP1B, SAC3D1, SCUBE3, SGPL1, SH2B1, SLC30A5, SLC7A5, SLIRP, SND1, SNX2, SOCS3, SPA17, SPPL2A, TBKBP1, TCF7, THRAP3, TIMM44, TNPO1, UBXN1, UGP2, WDR45, WNK1, ZBTB18, ZCCHC2

Column: NIHMS882515-supplement-Supp_Table_4.xlsx-GSEA_Genesets_Analyzed-Unnamed_370
Caption: to annotate differentially enriched biological pathways (Fig. 2b, c, Extended Data Fig. 4, and **Supplementary Table 4a–f**)
Genes (93): ABCA2, ACTR2, ARHGAP1, AZI2, BLM, CAMK2G, CD164, CD55, CDCA5, CEBPB, CEP41, CERK, CLK1, CLNS1A, COTL1, CUEDC2, CYP27B1, DHX15, DNAJC12, DNM1L, DUSP1, EFNB2, EIF4G2, ENTREP3, ERC1, EVL, FANCA, FOXO1, GINS1, GPHRB, GPSM2, GYPC, HIBADH, IDH2, IGF2BP3, ITGBL1, ITPRID2, JTB, KARS1, KDM6A, KIF15, KLHL13, LGR5, LMBRD1, MAP4K3, MGLL, MLEC, MR1, MRPL13, MRPS21, NDRG2, NFIA, NFIC, NPTN, NSDHL, NUDT7, OR1E2, PAFAH1B3, PFDN5, PHF21A, PLAA, PMP22, POLA1, PSMC3IP, PTK7, PURA, REV1, ROBO1, RPF1, RPS6KA3, SCARB2, SELENOI, SEMA6A, SIRT4, SKI, SNRNP70, SNX6, SP4, STXBP6, TBK1, THBS2, TRAK1, TRERF1, UBE2N, URM1, USP18, USP19, USP39, WDR26, XPR1, YWHAH, ZDHHC18, ZNF703

Column: NIHMS882515-supplement-Supp_Table_4.xlsx-GSEA_Genesets_Analyzed-Unnamed_371
Caption: to annotate differentially enriched biological pathways (Fig. 2b, c, Extended Data Fig. 4, and **Supplementary Table 4a–f**)
Genes (91): ACVR1B, AHR, AQP6, AR, ARNT2, ATP5F1C, BCOR, BRD8, BTG1, CAMKK2, CASK, CBR3, CCNB1IP1, CCNC, CD83, CDC42BPA, CDKN2C, CHAF1A, COL3A1, CRK, CROT, CXADR, CYP51A1, DCLRE1C, DCP2, DEK, DPH5, DPYSL2, EBP, EEF1E1, FCGR2A, FOXO4, FRYL, FUT8, FZD1, GLG1, GPN1, GSK3B, HMCES, HOGA1, HOXA10, ILF2, IMPDH1, IRF2, KAT2B, KIF18A, KIFC2, LPAR4, MAP4K4, MFN2, MGAT4A, NAV2, NCOA5, NFIA, NKX2-3, PITPNB, PMPCB, POLR1D, PPP2R5C, PRC1, PSMD6, PSME4, PTPA, RABAC1, RAD17, RBCK1, RBX1, RNF41, ROBO2, RYK, S100A13, SF1, SHMT1, SIRT5, SLC25A37, SLC9D1, SOD3, SPCS2, SPG7, TBX2, TFAP4, TGS1, TMEM164, TRABD, TRIM2, TRIM41, TSPAN13, UBA3, UROD, VDAC1, WRN

Column: NIHMS882515-supplement-Supp_Table_4.xlsx-GSEA_Genesets_Analyzed-Unnamed_372
Caption: to annotate differentially enriched biological pathways (Fig. 2b, c, Extended Data Fig. 4, and **Supplementary Table 4a–f**)
Genes (91): ACIN1, ACSL3, AK3, ANTXR1, ATG3, BCAP29, BFAR, BPTF, BSDC1, CAPRIN1, CBY1, CDC6, CDH13, COL11A1, CRK, CTPS1, DBI, DDX42, DRAM1, EID1, ELK1, FABP6, FBP1, FERMT1, FKBP11, FOXO1, GABARAPL1, GADD45B, GDNF, GNAS, GUK1, HEATR6, HMGA1, HMGN2, HPF1, ICMT, IKZF5, INTS10, KCNJ10, KCNQ5, KCTD14, KIF23, LRP12, LSR, MACROH2A1, MAN2B1, MAP1LC3B, MAP4K5, MATN2, MEGF9, MOB1A, MRPL41, MRPS7, NAP1L2, NRL, OPCML, PANK1, PDP1, PHKB, POLR2L, POMK, PPIB, PPP5C, PRRX1, PTCH1, RALA, SCN1B, SIM2, SLC12A6, SLC30A9, SMOX, SPP1, SPTSSA, SREBF2, SSPN, TAGLN2, TBC1D12, TBC1D25, TIMP4, TKFC, TLR2, TMEM184C, TNFSF12, TOMM20, TRIM33, UBE2M, UBTF, UPF3A, WAPL, ZNF197, ZNF587

Column: NIHMS882515-supplement-Supp_Table_4.xlsx-GSEA_Genesets_Analyzed-Unnamed_373
Caption: to annotate differentially enriched biological pathways (Fig. 2b, c, Extended Data Fig. 4, and **Supplementary Table 4a–f**)
Genes (89): ABCA8, APBB2, ARL8B, BABAM2, BAG2, BAIAP2, CARS1, CCNG1, CDC20, CDKL1, CDKN1C, CHN2, CISD3, CMTM7, CNTNAP1, COL4A5, COL4A6, DDX17, DENND1B, DNAJC19, DUS1L, EIF3M, EIF5A, ELK3, FBXO45, GALNT12, GFPT1, GPR19, GSTO1, H2AZ1, HIBCH, HID1, HIPK3, HLTF, HPS1, IRS1, JUND, KALRN, LRSAM1, MARCKSL1, METTL16, MFSD1, MSH2, MSH6, MT1A, MT2A, MTX1, MX1, MYNN, NDUFB6, NPEPPS, NRSN2, OPHN1, PIK3IP1, PLEKHB1, POU4F1, PPIG, PPM1G, RAB4B, RASSF8, RFLNB, RGS19, RNF19A, RPL23, RWDD4, SERINC3, SIDT2, SIRT1, SLC12A7, SMARCA2, SOX4, SPON2, SSBP2, TACC2, TLK2, TMEM248, TMOD2, TOMM70, TPPP, TPT1, TSPYL4, UNC119B, XPO4, XRN1, YAF2, YARS2, ZNF260, ZNF92, ZSCAN5A

Column: NIHMS882515-supplement-Supp_Table_4.xlsx-GSEA_Genesets_Analyzed-Unnamed_374
Caption: to annotate differentially enriched biological pathways (Fig. 2b, c, Extended Data Fig. 4, and **Supplementary Table 4a–f**)
Genes (87): ACADVL, AKIRIN2, AP1G2, APBB1, ATP8B1, ATRN, ATRX, CBFB, CCDC86, CDC25A, CDC5L, CDC6, CEBPG, CFL1, CKS2, CNNM2, CNOT4, CRKL, DHCR24, DHRS7, DUSP10, EFNB3, FANCL, FGFR1, FOXO1, FYN, GALNT11, GIT2, GLIPR2, H2AC16, H2AX, HABP4, HAUS4, HSPA1A, HSPA4L, IFNGR2, JRK, KAT8, KCTD1, KIF23, KNOP1, LGR5, LLGL2, MAT2B, MGST1, MGST3, MICAL2, MTURN, NELL2, NME1, NPM1, NR3C2, OARD1, PCK2, PCOLCE, PHF21A, PITRM1, PJA2, PKIA, PLBD1, PLCB1, PLK4, PPP2CB, RAB39B, RIPK4, RYBP, SEC24D, SKP2, SOX5, SP1, SRSF10, SRSF2, STK4, STRAP, TAF1, TFAP4, TGFBR2, TIMM22, TIMP2, TMEM208, TPM4, TRIM8, TTC17, TYMP, UBE2L6, WDR4, ZNF551

Column: NIHMS882515-supplement-Supp_Table_4.xlsx-GSEA_Genesets_Analyzed-Unnamed_375
Caption: to annotate differentially enriched biological pathways (Fig. 2b, c, Extended Data Fig. 4, and **Supplementary Table 4a–f**)
Genes (86): ACACA, ARHGDIB, ASCC1, ATP13A1, ATP13A3, BCL2L1, CASP3, CDC25B, CDR2L, CHTF18, CIRSR, CLCN5, CRYM, CSNK1G3, CUL1, DERL2, DHRS1, EFNB1, EFNB3, EIF2AK3, ERGIC3, ESPL1, FBL, FBXO32, FLOT2, FOXD3, GABARAPL1, GAS2L3, GFPT2, GLOD4, GMPS, GSTM4, HSPA12A, IFIT5, ITPR2, KAT6B, KCNQ5, MBNL2, METTL3, MRPS18B, NFS1, NOG, NQO1, NUDT19, NUFIP2, PBX1, PCSK6, PDK1, PLPPR2, PMEL, PRDM2, PSME3, QPRT, RAMP1, RAPGEF2, RBM6, RETSAT, RUNX1, RUNX2, SCIN, SH3KBP1, SHLD2, SINHCAF, SLC27A2, SLC35B1, SORBS1, SOX5, SP110, SP2, SPTBN1, SRPK1, STK32B, SULT1A1, SUMO1, THY1, TMX4, TOX, TSPO, TTC3, TTK, UBE2Q2, VAC14, ZBTB47, ZDHHC6, ZNF207, ZNF33B

Column: NIHMS882515-supplement-Supp_Table_4.xlsx-GSEA_Genesets_Analyzed-Unnamed_376
Caption: to annotate differentially enriched biological pathways (Fig. 2b, c, Extended Data Fig. 4, and **Supplementary Table 4a–f**)
Genes (86): AASDHPPT, ABHD4, ACKR3, ACOT9, ACTG2, ACVR1B, AHCYL1, ANXA7, APLP2, ATF5, CCN2, CDC25C, CENPA, CLDND1, CTBP2, CTSB, CYB5R2, DNMT3A, DPYSL3, EFNB2, EHD3, EIF2A, EIF3A, ELK1, ENSA, ERC1, FAU, FBXO5, FGFR3, FRMD8, GCNT1, GET3, GOLGA4, HRAS, HSPA4L, IFNGR1, IGSF3, ILF3, KAT6A, KIF13B, KLF13, KPNA2, MEN1, MSL1, NACA, NDUFV2, NSD2, OLFML2A, PARP12, PJA2, PLIN2, POU3F2, PPCDC, PTRHD1, RAB2B, RBM14, RBM45, RNASEK, ROCK2, RPL10, RTN3, RUNX2, RUVBL2, SGMS1, SLC25A20, SLIT2, SNAP25, SP3, SPON2, ST3GAL6, ST6GALNAC4, TENT4A, TGIF1, TLR3, TMEM117, TMEM163, TOB2, TRIP12, TRMT6, TTC9C, U2AF2, UNC50, USP10, YTHDC2, YWHAE, ZNF638

Column: NIHMS882515-supplement-Supp_Table_4.xlsx-GSEA_Genesets_Analyzed-Unnamed_377
Caption: to annotate differentially enriched biological pathways (Fig. 2b, c, Extended Data Fig. 4, and **Supplementary Table 4a–f**)
Genes (86): AK2, APBA1, APBB2, ARL4A, ARL6IP1, ATPAF2, BUB1B, CBX1, CD9, CDC27, CEP55, CFL2, CNOT4, CNTNAP1, CYLD, DERL1, DIAPH3, DNAJC1, DR1, DTNBP1, EIF4H, FOXO1, FOXO3, GABRA5, GASK1B, GLUD1, GPBP1, GRK6, H2BC17, HCCS, HEY1, INCENP, INPP1, ITSN2, LARP4B, LEPR, MDM4, MED28, MKI67, MRPS2, MTURN, MYO6, NASP, NR6A1, NUDT13, PACSIN2, PDGFA, PGM5, PKN2, PLXND1, PPAN, PPP5C, PRIM1, RALGPS1, RAMP2, RNF14, RNF40, RPL29, RPS10, SHOC2, SLC12A4, SLC25A1, SLC25A28, SLC29A4, SLC35A5, SLC39A11, SLIT1, SOCS2, SOX4, SPIN4, STK39, STMN1, STX3, TAF10, TAF3, TMED5, TMEM158, TOB1, TROAP, UBE2W, UBE4A, USP5, UTP6, VAPB, ZNF277, ZNF445

Column: NIHMS882515-supplement-Supp_Table_4.xlsx-GSEA_Genesets_Analyzed-Unnamed_378
Caption: to annotate differentially enriched biological pathways (Fig. 2b, c, Extended Data Fig. 4, and **Supplementary Table 4a–f**)
Genes (84): ACTR2, ADD3, AGPAT5, ARHGAP1, ATXN2, BAMBI, BCL9, CASP3, CBX4, CDC45, CDH7, CENPF, CENPK, CKAP2, CREBL2, CRYZ, DDX28, DLGAP5, ECHS1, EED, EIF2B2, FBXO44, FBXO9, FLOT1, GDI2, GNA13, GTF3C3, HBEGF, HJURP, HMCES, HMOX2, HRK, HSPA2, IRF7, KALRN, KPNA2, LDB1, LPP, MCL1, MTMR3, NPR2, OSTM1, PBX3, PCBP4, PCGF2, PHTF2, PIKFYVE, PMAIP1, PPP1R15A, PTPN14, PTPRZ1, RAMP1, RASGRP1, RCCD1, REC8, RHCE, RPL37A, SCPEP1, SKAP2, SLC19A1, SLIT2, SMYD3, SOCS3, SORBS1, SP110, SPON2, SREBF1, STX7, SYTL2, TCEAL1, TENM2, TIMM50, TIMM9, TKFC, TM9SF2, TOMM70, TTC33, TTC9C, TUBGCP6, UBB, UBE2E3, USP48, WIPF2, ZFP36L1

Column: NIHMS882515-supplement-Supp_Table_4.xlsx-GSEA_Genesets_Analyzed-Unnamed_379
Caption: to annotate differentially enriched biological pathways (Fig. 2b, c, Extended Data Fig. 4, and **Supplementary Table 4a–f**)
Genes (84): ADSS2, AGGF1, ALDH2, APBB1, APOE, ATP2A2, ATRAID, BMAL1, BRCA1, BRD4, CDKN1A, CDON, CEBPG, CIART, CNDP2, COTL1, CRIM1, CYB5R1, DGAT1, DIMT1, DOCK10, EHMT2, ELK3, ELOC, FAM13B, FBXL15, FGD1, FNTA, FOXO1, GCC1, GRB2, GSTP1, HDDC2, HNRNPM, HRK, HYOU1, ICAM3, IFNGR2, KALRN, KIF3B, MANSC1, MAP3K20, MIEF1, MOAP1, MSL1, NEK2, NIFK, NUP107, PARN, PDGFRA, PDXK, POGLUT3, PPME1, PPTC7, PTGDS, ROCK1, RPP25, SACS, SAP18, SCAND1, SEC61A2, SGCD, SIGMAR1, SIVA1, SLC25A1, SLK, SP4, SPCS3, SUMO1, SUPT16H, SVIP, SYPL1, SYVN1, TAF9, TBC1D24, TCF7, TGFB3, TIMM22, TLR6, UMPS, UPF1, USP3, VPS72, ZNF704

Column: NIHMS882515-supplement-Supp_Table_4.xlsx-GSEA_Genesets_Analyzed-Unnamed_380
Caption: to annotate differentially enriched biological pathways (Fig. 2b, c, Extended Data Fig. 4, and **Supplementary Table 4a–f**)
Genes (84): ACTL8, ACVR1, ANAPC5, APOBEC3G, APOE, ARLN, ATP13A3, ATP5PD, ATR, BLZF1, CACTIN, CASP9, CD2BP2, CD36, CEP70, CIRSR, CLPP, CYFIP2, EFNA4, EIF3K, EIF4EBP1, FAM24B, FGF12, FREM2, HMMR, ID2, IFNGR1, KIFC3, KMT5A, LAGE3, LGALS3, LYAR, MAP3K5, MAP4K2, MEN1, MORF4L1, MPHOSPH8, MPP1, MRE11, NAP1L1, NHERF1, NSD2, NUMB, PCDH7, PHF5A, PKIA, PPP1R3C, PRKACB, PRKCZ, PTTG1IP, PXDN, RAD51B, RBBP7, RBCK1, RFK, RMND5B, RPL28, SELENOP, SGCE, SKIC2, SLC18A1, SLC19A1, SLC39A3, SLC47A1, SMNDC1, SNW1, SOCS5, SPAG7, SSH1, STARD7, THRAP3, TIMM44, TMOD1, TNFRSF10B, TOP2A, TOR3A, TRAF5, TYMP, VLDLR, VPS13A, WDR36, ZC3H11A, ZMIZ1, ZNF189

Column: NIHMS882515-supplement-Supp_Table_4.xlsx-GSEA_Genesets_Analyzed-Unnamed_381
Caption: to annotate differentially enriched biological pathways (Fig. 2b, c, Extended Data Fig. 4, and **Supplementary Table 4a–f**)
Genes (83): ADAMTS15, AHR, ALAS1, ANXA7, APOE, APTX, ATF2, BCAP31, BLMH, BMAL1, BRCA1, BTF3, CALM1, CASP8AP2, CDC42BPA, CDCA7, CENPC, CINP, CNN2, CTTN, DECR1, DNAJB14, DNAJC7, DNM1, DSN1, ELL3, FAM162A, FASN, FKBP5, FKBP9, FNDC4, FOXM1, FOXO4, FTH1, GHDC, GOSR2, HADH, HMGCR, HMGN2, HNRNPAB, HS3ST3B1, IDH3G, IFTAP, ING4, IRF2, LIN37, MAP4K1, MBNL1, MPP2, MRPL23, OXCT2, PCMTD2, PCOLCE, PFKFB4, PIK3R3, PPIB, PPM1B, PRIM1, PSMF1, RAB11B, RAMP2, SAP30, SCARB1, SDAD1, SEMA3A, SERINC3, SF3B1, SIAH1, SIRPA, SMAD7, SMARCA4, SOCS5, SSH2, TM2D1, TMEM9B, TNFRSF21, TRIB3, TUBGCP5, WWP2, ZNF134, ZNF354A, ZNF830, ZWINT

Column: NIHMS882515-supplement-Supp_Table_4.xlsx-GSEA_Genesets_Analyzed-Unnamed_382
Caption: to annotate differentially enriched biological pathways (Fig. 2b, c, Extended Data Fig. 4, and **Supplementary Table 4a–f**)
Genes (84): ACAA1, ADAM12, APOBEC3F, ATP8B2, CASP8AP2, CBX3, CFAP298, CHKA, CIB2, COPA, CPOX, CRABP2, CRK, DCAF1, DCAF4, DERL3, DNM3, DNMBP, EIF2AK2, GABBR1, GEM, GSDME, GSTP1, GTPBP10, HSPA4L, HSPH1, INTS6L, ITSN1, KCNMB3, KIF23, KLHDC3, KLHL15, KY, LACTB, LIMS1, MADD, MAP4K2, MAPK13, MCM7, MED13L, MLLT3, MPP3, MTIF2, MTMR12, MYL6B, N4BP2L2, NR0B1, OIP5, PCK2, PHACTR2, PIK3CB, POLE4, PRDX3, PRPF8, PRRC2A, PSAP, PTMA, RABGAP1, RCL1, RNF11, RNF19A, RRAS2, S100A10, SCIN, SH3D19, SHLD2, SKA1, SLC7A8, SREBF2, SUCLA2, TASOR, TIMMDC1, TM9SF2, TNFRSF25, TRERF1, TSPAN3, UQCC4, UQCRC2, USF1, USP2, XPA, ZCCHC8, ZEB2, ZNF217

Column: NIHMS882515-supplement-Supp_Table_4.xlsx-GSEA_Genesets_Analyzed-Unnamed_383
Caption: to annotate differentially enriched biological pathways (Fig. 2b, c, Extended Data Fig. 4, and **Supplementary Table 4a–f**)
Genes (81): ABCB7, ADGRV1, ALAS1, ANG, ARL5A, ARNT2, ATP5PF, ATP8A1, BCL2, BRD3, BZW1, CBX5, CDCA7L, CLN6, CNOT6, COL11A2, CRY1, DNAJB6, DTNB, EMG1, EPB41L2, EPHX2, FOXN3, FUT8, GDNF, GLRX, GMPR, GNG12, GPC3, GSR, H4C13, HJURP, HOXD13, IMPACT, LIPT1, MAP4K1, MGP, NAA16, NEDD9, NFIB, NME7, NPEPPS, NRP1, NRXN1, PALM, PANK3, PEPD, PHLDB1, PIK3R3, PMEPA1, PPIE, PRKAR1A, PSAT1, RAB2A, RAD51D, RBBP4, RHPN2, ROBO1, RTN2, SAFB, SERPINH1, SET, SF3B2, SGCB, SIGMAR1, SLTM, SNRK, SRC, STK4, STX16, TBC1D31, TCEAL8, TMEM168, TWF1, TXNDC17, UBL5, USP16, UTP11, WDR45, ZMYND11, ZNF107

Column: NIHMS882515-supplement-Supp_Table_4.xlsx-GSEA_Genesets_Analyzed-Unnamed_384
Caption: to annotate differentially enriched biological pathways (Fig. 2b, c, Extended Data Fig. 4, and **Supplementary Table 4a–f**)
Genes (80): ANG, ASPH, ASPM, ATF6B, CDCA7L, CHN2, CITED2, CMTM6, CMTR1, CNN2, CNOT3, COL25A1, CRY1, DAAM1, DENND3, DERA, DNAJC9, DNM1L, DNMT1, ERCC5, EXOC5, FOXO1, FYCO1, GATD3, GK3, HDAC2, HSPA8, IFNAR1, IQGAP1, KCNMB4, KCTD20, KIFC2, LDHA, LSM7, MAP3K1, MAPK10, MOAP1, MPP1, MRPL19, NAA16, NAPA, NDUFAB1, NEDD8, NME1, NR5A2, NXN, ONECUT2, OXSR1, PCCB, PDE7A, PDXK, PHB1, PRKCE, PTMS, RAB4B, RAD17, RBFOX2, RHOBTB3, ROBO2, RPN1, RPS15, RRAGC, S100A10, SAR1B, SCD, SEC24C, SHROOM2, SLC25A4, SMURF2, SRCAP, TIMM8A, TMEM192, TNFAIP6, TPT1, TRAF4, TRAT1, TTC3, UBR2, ZNF205, ZNF37A
